Paper: PMC8100348
Source: Rummagene, which extracts columns of genes from supplementary tables. Genes are given as human symbols even where the study used another organism, and not in the table's order.

Column: Table_4.DOCX-0-Unnamed_0; Table_3.XLSX-Sheet1-Gene
Caption: SCC cohorts and found that most of them were also related to smoking cessation (**Supplementary Table 4**)  Click here for additional data file
Genes (5): E2F4, KLHL15, LMBRD1, MAFK, TLNRD1
